Paper: PMC11401022
Source: Rummagene, which extracts columns of genes from supplementary tables. Genes are given as human symbols even where the study used another organism, and not in the table's order.

Column: sj-csv-3-onc-10.1177_11795549241275666.csv--Genes
Genes (364): SNORC, KLHDC8A, ETV4, CYP2W1, ARHGAP25, SOWAHB, GPAT2, FOSL1, GPR15LG, DYNC1I1, SERPINB2, UTS2R, MYADM, KRT18, KITLG, SYTL2, BTC, IFI44, MEGF6, RFLNB, VIPR1, RGS11, EREG, ARID5B, LRMDA, DCN, GPC4, ANXA3, LRRC9, RET, FGFR3, IL6R, MMP9, CCDC187, CRACDL, TVP23A, TSPAN15, CLDN7, GABRA5, ANXA6, SLC2A3, GPR143, PHF24, HES7, ADAT3, OTUD7A, FLG2, PLAT, MOXD1, CPT1C, ADIPOQ, FAT4, SERPING1, BMP6, ZNF541, ETV1, RASGRP1, CHI3L1, MYZAP, C9orf152, MTURN, TRIM56, CHGB, FGF2, C20orf203, ATOH7, FAM20A, ABCA10, PKDREJ, SAMD9, XYLT1, DUSP6, RGS16, ATP6V1B1, RXRG, SPATA2L, PEAR1, STAT1, KATNA1, CCDC134, VAV3, CBX5, PTHLH, ESM1, SPSB2, ANGPTL8, IER3, SLC14A1, SLPI, NT5C1B, ADH7, OMD, CROCC, NLRP10, EPHB2, TM4SF1, ST20-MTHFS, ID3, DCP2, HBEGF, CEACAM5, PRKAG3, TNFRSF12A, MUC1, EMP1, RAET1L, TTC39C, IL7R, SAMD4A, CAPN14, GRM1, P2RY1, TTC16, VPS37B, FETUB, SPDYE21, RAB40AL, IL36G, TMEM51, IFIT1, KRT13, HBQ1, CACNA1H, FA2H, SDCBP2, ADRA1B, CLDN5, ANKRD1, LYPD3, DKK1, LTBP2, KRT1, VAX1, IGFBP7, TBCEL-TECTA, CCDC148, GNG2, NCMAP, C7orf57, CRYBG2, CTXND2, CTXN1, DDX60, RASSF4, ATP12A, UGT1A1, SCGB1A1, CD163, B4GALT4, GRM7, PPIAL4A, RNF19B, PER3, IFIH1, UQCC6, SLC6A6, FBN1, PHLDA2, C1QTNF1, SERPINA1, COL14A1, CYSLTR2, FHL1, FAT2, EPHX3, PIM1, SCD, COL5A3, FOXN1, TMSB15A, BST2, SERPINB7, BCL2L1, SPRY2, ISLR2, ID1, PROCR, KRT80, ATP8B3, ETV5, FSTL3, APCDD1L, PROSER2, COL15A1, CBARP, PTPRS, NDRG1, SEMA3F, PLA2G4F, BCL11B, PI3, POSTN, CCDC177, LRP1, BOLA2B, DGKI, SMS, DEPTOR, IGFL4, C6orf52, ARHGAP22, CXCL1, SYNE1, TACSTD2, HOXA6, HERC6, ENTPD3, TCF7, CEACAM6, RBM24, UPK1B, CMYA5, DEPDC7, PRRX1, MUC4, SFRP1, PLK5, IFI44L, SCD5, LAPTM5, NR4A1, ERVFRD-1, DNASE1L3, BCAS1, HAS3, FERMT2, SOX8, MPV17L, MAFF, CEACAM1, ZC3HAV1, CDON, HOXC8, OGN, KRT16, NKD2, PCSK9, SACK1B, CKLF, SORBS3, ANPEP, IRS1, DNAJC27, RASSF8, CFAP61, SPHK1, FOXN4, ITGA11, VCAN, CRYBG3, REEP1, GREM1, H2AC15, KCNH4, GASK1B, PHLDA1, MAP3K1, CYP26B1, CGB5, NSG2, SELENOW, DCST1, PLS3, CSGALNACT1, ZNF157, CNGB3, TUBA4A, SERTM1, MMP10, TRIM49C, TBC1D3E, OAS1, RNF152, IGFBP5, COL20A1, MYLIP, GSDME, PMEPA1, PLCE1, ALDH7A1, DEGS2, PNLDC1, ASCL5, ABCC5, TAS2R19, KCNG1, TSPAN16, PPFIA4, SP110, RTL9, PARP9, CREG1, CLEC3B, STEAP4, TRIM22, HMOX2, SPDYE3, IQCJ-SCHIP1, REP15, SOX2, SLIT1, DLC1, PLSCR3, CATSPER4, HCRTR1, SPRR3, FOLH1, TACR2, GLDC, HHEX, RGCC, CD24, FOSL2, ESRRB, PIK3R3, IRF9, DTX3L, PTGES3L-AARSD1, KCNJ4, CX3CL1, C6orf15, FITM1, H1-2, RAI2, SLC39A8, VGLL1, SPRR1B, CLDN4, DOP1A, ASAH2B, CHPF, CMTM7, RELN, SEPTIN4, VSNL1, DRD2, KCNT1, MFAP5, DSG4, MFAP4, KCNK10, SLC24A2, USF3, PKD1L3, SERINC2, FAM86B2, FREM2, SULT2B1, IAH1, FST, DUSP8, FGF18, IQUB, LBH, KRT17, TMEM71, CDH4, VASN, MAL2, TMT1A, TMEM204, CCBE1, CHIT1, PEAK3

Column: sj-csv-6-onc-10.1177_11795549241275666.csv--Genes
Genes (200): C8A, TRHDE, IFNA21, TCL1B, GSTM4, ADGRA1, SHISA6, RP1, TG, IGF2BP1, BLID, ZP4, KRTAP5-10, KCNE3, RXFP2, CDH12, TPH2, PRR9, NKX2-4, NTS, H2BW2, HAND1, DDX53, G6PC2, CES1, RTL1, GATA5, BPIFA3, KRTAP3-2, FSHR, MYH11, ZIM3, UGT1A10, PCSK2, GPC5, DMBT1, DMRT3, MYEOV, KRTAP5-9, EREG, RBM46, MROH2B, UGT3A1, GPR149, CCNA1, RLBP1, HMGA2, ADH1C, CDSN, HSD3B1, FETUB, ESX1, LCE3E, ROS1, CTCFL, ATP1A2, PANX3, SMIM43, ATP13A5, PAEP, LRRC72, PLA2G2D, SSX5, KLK5, FGF3, PYDC1, PASD1, ALPI, FABP4, HTN1, IQCF1, DEFB103A, GABRA2, SOST, CT45A1, ADCY8, AADAC, CUX2, TAAR1, AADACL2, LIN28B, SERPINA4, OR8B12, HMX3, BMP3, ALPP, USP26, AOC1, PNLIPRP3, SERTM1, CPLX2, FABP1, EPHA7, ANKRD33, ALPG, IQCF2, OPRM1, SMOC1, SPATA31E1, TGM6, MPPED1, CES5A, KRTAP5-8, MYCN, ANKRD30A, IGFN1, JAKMIP2, SIM1, ERVV-2, TFDP3, UGT1A9, SPANXB1, MDGA2, ADAM30, CYP2B6, SLC38A11, ARL14EPL, KRT76, MYBPC1, FSTL5, GSTM2, ALOX15B, SLC6A14, RPE65, GSTM3, PI16, LHX9, SPANXC, RPTN, FGF4, SULT2A1, LCN8, CRCT1, DEFB103B, ERVV-1, PLA2G4D, APOA4, AMBN, SERPINB7, MUC3A, GRIK3, GSTA1, CRISP3, ZNF560, DCC, APOC3, OR51B4, GYS2, C7orf33, LRRC55, AADACL3, CT45A3, MS4A3, FGB, KIAA0319, ZIC3, APOBEC1, BPIFA2, TRIM43, LACTBL1, SLC14A1, AGXT2, HS3ST5, SCUBE1, MS4A12, DSG1, LCE1A, SHISA9, LYZL1, ABCA4, GSDMA, ADAD1, CALB1, NEU2, OR8D1, TACR2, IL13RA2, KRT7, CCDC177, TFPI2, MYPN, KNCN, PGA3, STXBP5L, PTPRT, CHRNA9, PRR23C, PLIN4, PRDM9, HS6ST3, DIRAS2, OBP2B, OR8G5, FLRT3, NPFFR2, SLC17A3, BLK, MAGEC2, FGFBP2, CYP26A1
